Paper: PMC9487655
Gene lists read by software from the paper's tables and supplementary files (Rummagene). Names were converted to human gene symbols, whatever the organism studied; row order is not kept.

Column: supplementary_table2_bbac324.xlsx-functional_PCs-FPCA_of_contrast_coefficients_for_colon_vs_duo-jejunum_mesenchymal
Caption: the colon (or ileum) and duo-jejunum were identified by the GLM across time points (**Supplementary Table S2**)  Click here for additional data file
Genes (1895): AARSD1, AASDHPPT, ABCB7, ABHD4, ACAD8, ACAP2, ACLY, ACOT2, ACOT7, ACOX1, ACTA2, ACTC1, ACTG1, ACTG2, ACTN1, ACTR3, ADAM12, ADAM15, ADAM28, ADAMDEC1, ADAMTS1, ADAMTS19, ADAMTS2, ADAMTS5, ADAMTS8, ADARB1, ADD3, ADGRB3, ADGRG6, ADGRL1, ADGRL2, ADGRL3, ADM, AFDN, AFP, AGAP1, AGO2, AGPAT2, AGR2, AGR3, AGRN, AHI1, AHNAK, AIF1, AK4, AKAP10, AKAP12, AKAP6, AKR1B1, ALCAM, ALDH16A1, ALDH18A1, ALDH1A1, ALDH1A2, ALDH1A3, ALDH1B1, ALKAL2, ALKBH5, AMN, AMPH, ANK2, ANKRD36, ANKRD36C, ANKRD39, ANKRD50, ANLN, ANO1, ANOS1, ANP32E, ANXA1, ANXA13, ANXA2, ANXA3, ANXA4, ANXA5, ANXA8L1, AOPEP, AP1S2, AP3B1, APBB1, APBB2, APLP1, APOA1, APOA2, APOBEC3C, APOE, APOLD1, APOO, APP, ARAP3, ARC, ARF5, ARFGEF3, ARFIP1, ARFRP1, ARGLU1, ARHGAP10, ARHGAP15, ARHGAP18, ARHGAP24, ARHGAP26, ARHGAP29, ARHGEF40, ARID5B, ARL4A, ARL6IP1, ARPC1B, ARRDC3, ARSI, ASB2, ASCL1, ASMTL, ASPM, ASPN, ASS1, ATF3, ATF6, ATL1, ATP1A1, ATP1A2, ATP1B1, ATP2B4, ATP5F1E, ATP5ME, ATP5MF, ATP5MK, ATP6V0A1, ATP6V0D1, ATP6V0E2, ATP6V1G2, ATRNL1, ATXN7L3B, AURKA, AURKB, AXL, B2M, B3GALNT1, B3GALNT2, B4GALT1, B4GALT3, BAG2, BAG3, BAHCC1, BARD1, BAZ2B, BCAM, BCAP29, BCHE, BCO2, BEX1, BEX2, BEX4, BGN, BICC1, BIRC5, BIVM, BMP1, BMP2K, BMP4, BMP5, BMP7, BNC1, BNC2, BOC, BOD1, BPHL, BPTF, BRCA1, BST2, BTC, BTF3L4, BZW2, C11orf96, C12orf57, C17orf58, C19orf33, C1GALT1, C1QTNF2, C1QTNF3, C1QTNF4, C1R, C1S, C1orf52, C1orf54, C4orf46, C7, C8orf88, CA3, CABCOCO1, CACNA1C, CADM1, CADM4, CALCB, CALCRL, CALD1, CALM2, CALR, CALU, CAMK4, CAP2, CAPG, CAPN3, CAPN6, CAPZA1, CASP4, CAST, CASZ1, CAV1, CAV2, CAVIN1, CAVIN2, CAVIN3, CBFB, CCBE1, CCDC106, CCDC112, CCDC14, CCDC15, CCDC3, CCDC51, CCDC68, CCDC69, CCDC77, CCDC8, CCDC80, CCL2, CCL25, CCN1, CCN2, CCNA2, CCNB1, CCNB2, CCND1, CD24, CD248, CD4, CD44, CD74, CD82, CD9, CDC20, CDC25B, CDC34, CDC42EP1, CDC42EP2, CDC42EP3, CDC42EP4, CDC42EP5, CDCA2, CDCA3, CDCA7L, CDH11, CDH13, CDH17, CDH19, CDH2, CDH3, CDH6, CDH7, CDH8, CDIN1, CDK1, CDK2AP1, CDK2AP2, CDKN1A, CDKN2AIP, CDKN2D, CDON, CDX1, CDX2, CEBPB, CEBPD, CEBPZ, CELF3, CELF4, CENPA, CENPE, CENPF, CENPK, CENPV, CEP170, CEP290, CEP295, CEP55, CEP97, CERCAM, CERS5, CES1, CFD, CFDP1, CFL1, CGNL1, CHAF1A, CHD3, CHD6, CHD7, CHGA, CHIC2, CHL1, CHN1, CHRM2, CHRNA3, CHST11, CHST8, CIAO2A, CIBAR1, CIP2A, CIRBP, CITED2, CIZ1, CKAP2, CKAP2L, CKB, CKLF, CKS1B, CKS2, CLASP1, CLDN15, CLDN3, CLDN4, CLDN6, CLDN7, CLEC11A, CLIC3, CLIC4, CLN5, CLU, CMBL, CMTM3, CMTM7, CNKSR3, CNN1, CNN2, CNN3, CNOT2, CNOT9, CNPY2, CNRIP1, CNTFR, CNTN4, COBL, COL11A1, COL13A1, COL14A1, COL16A1, COL1A1, COL1A2, COL21A1, COL23A1, COL26A1, COL27A1, COL2A1, COL3A1, COL4A1, COL4A2, COL5A1, COL5A2, COL6A1, COL6A2, COL6A3, COL9A1, COL9A3, COLEC12, COMMD6, COMTD1, COPS8, COPS9, CORO1C, COTL1, COX17, COX6B1, COX6C, COX7A1, COX7A2, COX7C, COXFA4, CPE, CPS1, CPXM1, CPXM2, CRABP1, CRABP2, CREB3L1, CRIP1, CRIP2, CRISPLD2, CRK, CRMP1, CRTAP, CRYAB, CRYL1, CSDE1, CSGALNACT2, CSKMT, CSPG4, CSRP1, CSRP2, CTHRC1, CTNNB1, CTNND2, CTSA, CTSB, CTSD, CTSH, CTSK, CTSL, CTTNBP2, CUEDC1, CUX1, CXADR, CXCL12, CXCL14, CYBRD1, CYCS, CYGB, CYP26B1, CYP27A1, CYP2W1, CYSTM1, CYTL1, DAB2, DACH1, DACT1, DAG1, DAPK1, DBI, DCAF12, DCAF8, DCBLD1, DCLK1, DCN, DCP2, DCX, DDAH1, DDIT4, DDOST, DDR2, DDRGK1, DDX24, DDX3Y, DEGS1, DEK, DENND2B, DEPDC1, DES, DESI2, DET1, DGCR6L, DHCR24, DHCR7, DHRS3, DIPK2A, DIRAS3, DIXDC1, DLC1, DLG2, DLGAP5, DLK1, DLL1, DLX1, DLX2, DMAC1, DMD, DMPK, DNAH14, DNAJB4, DNAJB9, DNAJC1, DNAJC15, DNAJC2, DPP7, DPPA4, DPT, DPYSL2, DPYSL3, DSE, DSG2, DST, DSTN, DTX4, DUSP1, DUSP10, DUSP16, DUSP2, DUSP26, DUSP4, DUSP6, E2F1, E2F8, EBPL, ECM1, ECRG4, EDIL3, EDN3, EDNRA, EDNRB, EEA1, EFCAB14, EFEMP1, EFEMP2, EFNA1, EFNA5, EFNB1, EFNB2, EFNB3, EGFL6, EGFL7, EGFLAM, EGLN2, EGLN3, EGR1, EHBP1L1, EHD2, EHMT1, EIF2AK4, EIF3E, EIF4A2, ELAVL3, ELAVL4, ELK3, ELMOD3, ELN, ELOB, EMILIN1, ENAH, ENC1, ENDOG, ENG, ENO1, ENO2, ENPP2, ENTPD1, EPAS1, EPB41L2, EPCAM, EPHA4, EPHB2, EPHB3, EPHB4, EPHX1, EPHX2, EPM2AIP1, EPS8, EPS8L1, ERBB2, ERBB3, ERLEC1, ERP44, ESF1, ETHE1, ETNK1, ETS1, ETS2, ETV1, ETV4, ETV5, EVA1A, EVA1B, EXOC2, EZR, F10, F2R, F3, F8A1, FABP1, FABP2, FABP5, FADS1, FAH, FAM110B, FAM89B, FAP, FAR1, FBLN1, FBLN5, FBN1, FBXL22, FBXL3, FBXO17, FBXO21, FBXO32, FBXW11, FCGRT, FERMT2, FGB, FGD4, FGF13, FGF7, FGF9, FGFR1OP2, FGFR2, FGFR4, FGG, FHIP2A, FHL1, FHL2, FIBIN, FIGN, FILIP1, FILIP1L, FJX1, FKBP10, FKBP11, FKBP14, FKBP1B, FKBP5, FKBP9, FLNA, FLNB, FLNC, FLRT2, FLRT3, FMOD, FNBP1, FNDC1, FOLH1, FOS, FOXF1, FOXF2, FRAS1, FREM2, FRMD4A, FRMD4B, FRZB, FSD1, FST, FTL, FXYD7, FZD1, FZD5, FZD7, G2E3, GAL, GALE, GALM, GALNT9, GAP43, GAS1, GAS6, GASK1B, GBP1, GBP2, GCHFR, GDAP1L1, GDNF, GEM, GFOD2, GFRA1, GIPC1, GLCCI1, GLCE, GLIPR1, GLIPR2, GLIS2, GLS, GLT8D2, GLUD1, GMEB1, GMFB, GMFG, GNAI1, GNAO1, GNAQ, GNAS, GNG11, GNG3, GNG4, GNG5, GNL1, GNL3, GOLM1, GON4L, GPATCH11, GPATCH4, GPBAR1, GPBP1, GPC1, GPC3, GPC4, GPC6, GPM6B, GPR137, GPR155, GPR20, GPSM3, GREM1, GREM2, GRK5, GRP, GSTA1, GSTA2, GSTM3, GSTM5, GSTO2, GTF2IRD2B, GUCY1A1, GUCY1B1, GYPC, H1-0, H1-3, H2AC25, H2AC6, H2AJ, H2BC11, H3-3B, H4C3, HAAO, HACD1, HACD3, HACL2, HAGH, HAND1, HBA1, HBA2, HBB, HBE1, HBG1, HBG2, HBM, HBS1L, HBZ, HDAC5, HEBP1, HEBP2, HECTD1, HEG1, HELLS, HEPH, HES1, HES4, HES6, HEXB, HHIP, HIC1, HIF3A, HINT1, HK1, HLX, HMG20B, HMGA1, HMGA2, HMGB2, HMGCR, HMGN2, HMGN3, HNRNPA1L2, HNRNPDL, HNRNPH1, HNRNPH2, HNRNPR, HOOK2, HOPX, HOXA2, HOXA3, HOXA4, HOXA5, HOXA7, HOXB2, HOXB4, HOXB5, HOXB6, HOXB8, HOXC5, HOXC6, HOXC8, HPCAL1, HPGD, HPN, HPSE2, HSBP1L1, HSD17B2, HSPA12A, HSPA12B, HSPA1A, HSPA1B, HSPA2, HSPA5, HSPA6, HSPB1, HSPB6, HSPD1, HSPG2, HTR2B, HTRA1, HTRA3, HUWE1, ICA1, ID1, ID2, ID3, ID4, IDH1, IDS, IER2, IER3, IER3IP1, IER5, IFI16, IFI27L2, IFIT1, IFITM1, IFITM2, IFITM3, IFRD1, IGDCC3, IGDCC4, IGF1, IGF2, IGFBP2, IGFBP3, IGFBP4, IGFBP5, IGFBP6, IL11RA, IL17B, IL1R1, IL6ST, IMPACT, INA, INAFM2, INHBA, INIP, INKA1, INPP1, IP6K2, IPO5, IQGAP2, IQGAP3, IRAK3, IRF1, IRF8, ISL2, ISLR, ISYNA1, ITGA1, ITGA4, ITGA8, ITGAE, ITGB1, ITM2A, ITPRIPL2, JAM3, JPH4, JPT1, JUN, JUNB, JUND, KANK1, KANK2, KCND3, KCNE4, KCNE5, KCNH2, KCNIP4, KCNMA1, KCNMB1, KCNS3, KCP, KCTD12, KDELR2, KIAA0586, KIAA1217, KIDINS220, KIF11, KIF14, KIF1B, KIF20B, KIF21A, KIF23, KIF26B, KIF2C, KIF4A, KIF5B, KIF5C, KIFC1, KIT, KITLG, KLC1, KLF3, KLF5, KLF6, KLF7, KLHDC3, KLHDC8B, KLHL13, KLHL42, KMT2A, KNL1, KPNA2, KRT13, KRT17, KRT18, KRT19, KRT8, L1CAM, L1TD1, LAMA4, LAMA5, LAMB1, LAMC1, LAPTM4A, LBH, LCN1, LCOR, LDB2, LENG8, LGALS1, LGALS2, LGALS3, LGALS3BP, LGALS4, LGI4, LHFPL2, LIFR, LIG1, LIMA1, LIMCH1, LIMS2, LITAF, LIX1, LMNA, LMO4, LMOD1, LOXL2, LPAR1, LPAR6, LPCAT1, LPIN2, LPP, LRAT, LRATD2, LRBA, LRP1, LRP6, LRRC17, LRRC32, LRRC3B, LRRC75A, LRRN3, LSAMP, LSR, LTBP1, LTBP4, LUC7L2, LUM, LURAP1L, LXN, LY6E, LY6H, MAB21L1, MAB21L2, MACIR, MAD2L1, MADCAM1, MAF, MAL2, MALSU1, MAMDC2, MAN1A1, MAOA, MAP1B, MAP1LC3A, MAP2K2, MAP2K6, MAP6, MAPK10, MAPT, MARCKS, MARK1, MATN2, MBP, MBTPS1, MCAM, MCC, MCM2, MCM4, MCRIP2, MCUB, MDFI, MDH1, MDK, MED24, MED27, MEF2C, MEIS1, MEIS2, MEIS3, MEST, METRN, METTL5, MFAP2, MFAP4, MFGE8, MGP, MGST1, MGST2, MGST3, MICOS10, MID1, MIF, MIMS2, MINDY2, MISP, MIX23, MKI67, MKNK2, MKRN1, MLF1, MLLT1, MLLT10, MLLT11, MLLT3, MLN, MMAB, MMP11, MMP14, MMP2, MMP23B, MN1, MND1, MOAP1, MOXD1, MPDZ, MPPED2, MPST, MRAS, MRC2, MRGPRF, MRPL13, MRPS6, MSH6, MSI2, MSLN, MSRB3, MT1E, MT1F, MT1G, MT1H, MT1X, MT2A, MTCL1, MTCL2, MTFP1, MTMR2, MTUS1, MUC12, MVP, MXD3, MXRA5, MXRA7, MXRA8, MYADM, MYC, MYCBP, MYEF2, MYH11, MYH9, MYL6, MYL9, MYLK, MYO1B, MYO3B, MYOCD, N4BP2L1, N4BP2L2, NAALAD2, NACA2, NAP1L3, NAV1, NAV2, NBEA, NBEAL1, NBL1, NCALD, NCAM1, NCBP3, NCKAP5, NCKAP5L, NCOA7, NCS1, NDC80, NDFIP2, NDNF, NDRG1, NDRG2, NDUFA1, NDUFAF4, NDUFB1, NDUFB3, NDUFB6, NECAP1, NECTIN2, NEDD9, NEFL, NEFM, NEGR1, NEK2, NEK9, NELL2, NES, NET1, NEU1, NEXN, NFATC3, NFE2L2, NFIA, NFIC, NFKBIA, NHERF1, NHERF2, NICOL1, NID1, NID2, NIPSNAP1, NLRP1, NMI, NNAT, NOG, NOL4L, NOP10, NOPCHAP1, NOTCH1, NOVA1, NPC2, NPDC1, NPNT, NPR3, NPY, NR1H4, NR2F1, NR2F2, NR4A1, NR4A2, NRBP1, NREP, NRG1, NRM, NRP1, NRP2, NRTN, NRXN1, NRXN2, NRXN3, NSG1, NSMCE3, NSRP1, NTAN1, NTHL1, NTM, NTN1, NUCB1, NUCKS1, NUDT4, NUDT9, NUF2, NUPR1, NUSAP1, NUTF2, NXPE3, NXT1, OAF, OCIAD2, ODF2, OGG1, OGN, OLFM1, OLFML1, OLFML2A, OLFML2B, OLFML3, ONECUT2, OSR1, OSR2, OST4, OTULINL, OXA1L, P3H1, P3H2, P4HTM, PAG1, PAIP2, PAK1, PALLD, PAM, PAPOLA, PARP1, PARVA, PATJ, PAWR, PAXX, PCBD1, PCDH17, PCDH18, PCDH7, PCDH9, PCLAF, PCLO, PCNA, PCOLCE, PCP4, PCSK1N, PCSK7, PDE11A, PDE1A, PDE5A, PDE9A, PDGFC, PDGFD, PDGFRA, PDGFRB, PDHB, PDLIM1, PDLIM2, PDLIM3, PDLIM5, PDLIM7, PDS5B, PDZRN4, PEAR1, PEF1, PEG10, PEG3, PELI1, PENK, PEPD, PERP, PES1, PET100, PFKM, PFN1, PGAP1, PGAP4, PGM2, PGM2L1, PGM5, PGRMC1, PHETA2, PHF1, PHF20, PHF3, PHGDH, PHGR1, PHLDA1, PHLDA3, PHLDB1, PHOX2A, PHOX2B, PHTF2, PIBF1, PIEZO2, PIGH, PIK3C2B, PIMREG, PITX1, PITX2, PJA1, PKD1, PKDCC, PKN2, PKP2, PLA2G2A, PLA2G4A, PLAAT3, PLAAT4, PLAC9, PLAG1, PLAGL1, PLAT, PLAUR, PLCE1, PLCG2, PLEKHA5, PLEKHH2, PLEKHO1, PLK1, PLK2, PLOD3, PLP1, PLP2, PLPP1, PLPPR2, PLSCR1, PLTP, PLXDC2, PLXNA2, PMEPA1, PMP22, PNCK, PNISR, PNMA1, PNN, PODXL, PODXL2, POGLUT2, POLR2L, PON2, POPDC2, POSTN, POU6F2, PPDPF, PPFIA2, PPIF, PPM1F, PPM1M, PPP1CA, PPP1R12B, PPP1R14A, PPP1R14B, PPP1R1A, PPP2R2B, PPP3CA, PRC1, PREX2, PRICKLE1, PRKAA1, PRKACB, PRKAR1A, PRKAR1B, PRKAR2B, PRKCE, PRKG1, PRL, PRMT2, PROCR, PRPH, PRRC2B, PRSS23, PRSS3, PRSS35, PRUNE2, PSD, PSMA2, PSMB10, PSMD10, PSMD9, PSRC1, PTCH1, PTGER3, PTGES3L, PTGR3, PTK2, PTK7, PTN, PTPRE, PTPRF, PTPRK, PTPRN2, PTPRZ1, PTTG1, PTX3, PUS3, PXDN, PXN, QPRT, QSOX1, RAB11FIP1, RAB14, RAB27B, RAB34, RAB38, RAB3A, RAB3B, RAB3GAP1, RAB3IP, RAB6B, RABEPK, RABGAP1L, RAC3, RAI1, RAI2, RAMP1, RAMP2, RANBP6, RAP1B, RARA, RARRES2, RASGEF1B, RASSF3, RASSF7, RB1CC1, RBBP5, RBM10, RBM20, RBP2, RCAN1, RCN1, RCN3, RDH10, RDX, REC8, REEP1, REEP2, REEP6, REG4, RERG, RESF1, REV3L, RFLNB, RGL1, RGS1, RGS10, RGS16, RGS2, RGS3, RGS5, RHBDF1, RHOB, RHOJ, RIC3, RIMKLB, RIMS1, RIN2, RING1, RIOK3, RNASET2, RND3, RNF150, RNF168, RNF187, RNF207, RNF38, ROBO1, ROBO2, ROR1, ROR2, RPL17, RPL34, RPL35, RPL35A, RPL36, RPL36A, RPL37, RPL37A, RPL38, RPL39, RPL41, RPLP2, RPN2, RPRD1B, RPS10, RPS15, RPS21, RPS26, RPS27, RPS28, RPS29, RRAS, RRAS2, RRBP1, RREB1, RRM2, RSU1, RTL8C, RTN1, RTN3, RTN4, RUFY3, RUNX1, RUNX1T1, RWDD1, S100A10, S100A11, S100A14, S100A16, S100A4, S100A6, S100B, S1PR2, S1PR3, SAMTOR, SAP30, SAXO6, SBSPON, SCARF2, SCD, SCG2, SCG3, SCG5, SCN3B, SCN9A, SCPEP1, SCT, SCYL1, SDC1, SDC2, SEC11C, SEC61G, SEC62, SEL1L, SELENOM, SELENOP, SELENOS, SELENOW, SEMA3A, SEMA3B, SEMA3C, SEMA4D, SEMA5A, SEMA6A, SEMA6D, SENP5, SEPTIN11, SEPTIN6, SERF2, SERPINA1, SERPINE2, SERPING1, SERPINH1, SERTAD3, SERTAD4, SESTD1, SEZ6L2, SF3B1, SFRP1, SFRP2, SGCD, SGCE, SGIP1, SGO2, SH2D4A, SH3BGRL3, SH3BP5, SH3GLB1, SH3KBP1, SHD, SHISA2, SHISA3, SHKBP1, SHROOM3, SHTN1, SIPA1L1, SIRPA, SKAP2, SKIL, SLC15A3, SLC16A9, SLC22A17, SLC24A3, SLC25A24, SLC25A37, SLC25A4, SLC29A1, SLC2A1, SLC2A3, SLC35A1, SLC35B4, SLC35E3, SLC36A4, SLC37A4, SLC38A1, SLC38A2, SLC39A10, SLC39A13, SLC39A4, SLC39A5, SLC39A7, SLC3A2, SLC40A1, SLC44A1, SLC44A3, SLC66A3, SLC7A7, SLIRP, SLIT2, SLITRK6, SLMAP, SMAD1, SMAD9, SMARCA2, SMARCAD1, SMARCD1, SMC2, SMC4, SMC5, SMCO4, SMG1, SMG6, SMIM24, SMIM3, SMN1, SMOC2, SMTN, SMTNL2, SNAI1, SNAI2, SNAP23, SNAP25, SNCA, SNCAIP, SNCG, SNN, SNRK, SNRPG, SNTB1, SNX18, SOCS1, SOCS3, SOCS5, SON, SORBS1, SORBS2, SORD, SOSTDC1, SOX10, SOX11, SOX2, SOX4, SOX9, SPARC, SPARCL1, SPATS2L, SPEG, SPINT1, SPINT2, SPOCK1, SPON1, SPON2, SPRY1, SPRY2, SPSB1, SPTLC2, SQLE, SRD5A3, SRF, SRGAP1, SRGAP2, SRGAP3, SRM, SRSF11, SRSF5, SRSF6, SRSF8, SS18L2, SSTR2, STARD10, STAT3, STING1, STK26, STK33, STK38L, STMN2, STMN3, STMN4, STOM, STXBP6, SULF1, SULF2, SULT1C4, SULT1E1, SURF4, SVBP, SVEP1, SVIL, SYDE1, SYK, SYNC, SYNE1, SYNE2, SYNGR2, SYNJ2, SYNM, SYNPO2, SYT1, TAC3, TACC1, TACC2, TAF1B, TAF7, TAGLN, TAGLN3, TBX3, TCEAL3, TCEAL8, TCEAL9, TCF12, TCF20, TCF21, TCF4, TCF7, TCIM, TEAD2, TEAD3, TENM3, TENT5A, TES, TFPI, TFPI2, TGFBI, TGFBR2, TGFBR3, TGM2, THSD4, THUMPD1, THY1, TINAGL1, TJP2, TK1, TKT, TLCD3B, TLE1, TLE4, TLE5, TLN1, TLN2, TLX2, TM2D2, TM4SF1, TM4SF4, TM7SF2, TM7SF3, TMA7, TMCC1, TMCC3, TMEFF2, TMEM119, TMEM141, TMEM176A, TMEM176B, TMEM242, TMEM258, TMEM263, TMEM267, TMEM37, TMEM45A, TMEM45B, TMEM47, TMEM60, TMEM88, TMEM9, TMEM98, TMOD3, TMSB10, TMSB15A, TMSB4X, TNFAIP8, TNFRSF19, TNIK, TNMD, TNNI1, TNNT1, TNS2, TNS3, TOGARAM1, TOMM40, TOMM5, TOMM7, TOP2A, TPBG, TPD52, TPD52L1, TPM1, TPM2, TPPP3, TPX2, TRAPPC1, TRIB1, TRIM47, TRIM5, TRIM69, TRIP13, TRIQK, TSC22D1, TSC22D3, TSEN54, TSHZ1, TSHZ2, TSHZ3, TSKU, TSPAN12, TSPAN13, TSPAN2, TSPAN31, TSPAN4, TSPAN5, TSPAN7, TSPAN8, TSPO, TSTD1, TTC9B, TTLL7, TTR, TTYH1, TUB, TUBA1A, TUBA1B, TUBA1C, TUBB, TUBB2A, TUBB2B, TUBB4B, TUBB6, TUBG2, TUG1, TULP4, TUT4, TWIST2, TWSG1, TXNDC15, TXNDC17, TXNIP, TYMS, TYRO3, U2AF1, UAP1, UBALD1, UBE2C, UBE2D1, UBE2H, UBE2S, UBL5, UBL7, UBQLN2, UCHL1, UFL1, UFM1, UMPS, UNC5B, UNC5D, UNG, UQCR11, UQCRHL, UQCRQ, URAD, UROD, USP48, USP53, UTRN, UXS1, VAMP8, VASN, VASP, VAT1L, VCAN, VCL, VDAC1, VEGFA, VEGFC, VIPR2, VKORC1, VPS36, VSIR, VSTM4, VTN, VWA1, WBP4, WDR1, WDR43, WDR55, WDR70, WEE1, WFDC1, WIF1, WNK3, WNT2B, WNT5A, WT1, WTAP, WWC3, WWTR1, XBP1, XPR1, XRCC1, YIF1B, YWHAH, ZBTB1, ZBTB38, ZC3H8, ZDHHC12, ZDHHC13, ZEB2, ZFHX4, ZFP36, ZFP36L2, ZNF106, ZNF146, ZNF213, ZNF268, ZNF281, ZNF292, ZNF322, ZNF385B, ZNF385D, ZNF420, ZNF48, ZNF503, ZNF536, ZNF660, ZNF691, ZNF704, ZNF75A, ZNF793, ZNF804A, ZNF83, ZNF90, ZYX
